Paper: PMC5449460
Source: Rummagene, which extracts columns of genes from supplementary tables. Genes are given as human symbols even where the study used another organism, and not in the table's order.

Column: fphar-08-00337.nxml--Sample
Caption: Table **1**  IC50 values of Lawsonia inermis leaves extract and fractionsF1F2F3F4F5F6F7
Genes (5): ATP5PF F2 F3 F5 F7
